Paper: PMC9882180
Gene lists read by software from the paper's tables and supplementary files (Rummagene). Names were converted to human gene symbols, whatever the organism studied; row order is not kept.

Column: media-1.xlsx-lipid_phosphataseK562_GO_FigS1E-Genes
Caption: upregulation of the NAD+ pathways, respectively, as most important to BIOIO-1001’s action (Fig. 1C, **Supplemental Table 1**)
Genes (64): ACADS, ADAP2, ADAT3, ADM, AKR1C1, ALDH4A1, ANTKMT, APRT, ASPRV1, ATP1A4, AVP, BBC3, CACNA1F, CCDC61, CCNO, CD44, CXXC4, CYB561D2, DALRD3, DKK3, ENDOG, ENTPD8, FGFR4, GALK1, GLTPD2, GPAA1, GPRC5C, GRIN2C, GUCA1B, HBG1, HPD, KCNJ4, KCNQ1, KISS1R, LDHD, LFNG, LIPE, LRRC8E, NAALADL1, NDUFS7, NME2, NOXA1, NRTN, NT5M, PCSK9, PDF, PHYHIP, REM2, RHOF, RNPEPL1, RPS14, SCN4A, SLC22A4, SLC2A6, SLC33A2, SLC44A4, SLC52A2, SLC67A1, SULT1C4, TAP1, TMEM129, TSPO, TWF2, UPP1
